Paper: PMC7899947 (part 1 of 3)
Source: Rummagene, which extracts columns of genes from supplementary tables. Genes are given as human symbols even where the study used another organism, and not in the table's order.

Column: main.nxml--Names
Caption: compared with control samples. The primer sequences used in this study are listed in **Table 1**  SYBR green primer sequences used in current studyGAPDHTPX2UBE2CCDCA7MELKNFE2L3TTKDDX39ALRP8
Genes (9): DDX39A LRP8 GAPDH TTK UBE2C NFE2L3 TPX2 MELK CDCA7

Column: mmc2.xlsx-FinalMarkerHeatmap-Table_S2_Marker_heatmap_for_the_indcated_TNBC_subtype_clusters; mmc2.xlsx-FinalMarkerHeatmap-Unnamed_2
Caption: and Projection (UMAP) analysis (Figure 3B). Genes enriched in each cluster are indicated in **Table S2**  Table S2. Marker heatmap for the indicated TNBC subtype clusters
Genes (530): ZNF860 FASN SULF1 FANCB ALDH3B2 COL10A1 CIDEC ARHGAP20 MCOLN1 CILP2 KLB DCXR GREM1 RELN LAG3 LDLRAD2 TRIB3 DDC LIPA ITGAE WARS1 TMIGD3 SELL GPD1 KANK3 KRTCAP3 SLCO1B1 TOX3 SAMSN1 FCRL2 CDH11 EMP3 PRKCB TENM4 FCN2 SORD GZMB CYSRT1 EFNB3 CDCA7 HSD17B6 TLR10 DTL CYP4F22 CHST1 CAMK2B CCDC85A ABCA12 PAX5 CTSB SIRPB2 UTP25 TRDN NPY2R CCR7 CTLA4 STMN1 KAZALD1 AGTR1 STAT1 ZBTB42 CD22 PLAU SRP9 CLEC4C GPR160 SULT2B1 CXCL10 THBS2 HEPACAM2 CREB3L4 GLYAT UGT2B28 ATOH8 SEMA5A MS4A6A SGIP1 INTS7 EPHB3 MS4A1 GNA14 KIF26B URB2 TSPAN13 MISP UQCRH PSME2 SDR16C5 LFNG VSIG4 C5AR1 MYOC TNN RASGRP2 CD79B RIPOR2 OR5P2 PTPRD SLC11A1 TAP1 TP53AIP1 AMACR AQP7 KCNIP2 NUDT8 SLC26A5 PIK3R5 PARP15 TCL1A MAPKAPK2 MAP4K1 UBD KCNK5 AFMID HSPB6 IL24 TRIM3 MUC19 CAPN11 KLRC1 COL24A1 TMEM132C WDR3 LMAN1L LIPE SCML2 DESI2 TMEM150B ZNF831 HMOX1 DHRS9 GBP4 PGC CCDC158 C14orf180 ZFP69B CAVIN2 FOXC1 SERPINH1 ARSI DSCC1 PLEKHF2 SFT2D2 SIGLEC9 BGN FCRL1 SAMD9L NKG7 HMGCS2 HSD3B2 TAC1 BATF2 GZMH LRRC31 GRIK3 GRIA4 SLC49A3 LAP3 TMEM26 OAT THSD4 GPX1 YOD1 NEK2 SAMD5 NOX4 OXTR CEACAM6 LGI4 ABCC12 LUZP2 MTBP SALL4 FN1 DACT1 CARD11 GAL3ST2 RAB26 NLRC4 COL8A2 ANTXR1 CD19 GZMA SRPK3 SLC37A1 GPAM ASTN1 TMC8 CD163 TNFRSF13C SLC37A2 PNLIPRP3 NDUFAF4 SPARC BANK1 REEP1 CXCL9 TNFSF13B LYPD6 CD38 MFSD1 TIMD4 CD274 GJB2 TYROBP CYP51A1 MS4A4A NR2F1 POLR1C MRPL15 TOMM5 SCP2 BMP8A TOMM20 JPH1 CTHRC1 TRHDE CROT HOXB6 CR2 SLAMF7 CITED1 AIF1 ETV7 TESPA1 ISX CYB561 SIGLEC7 GNMT EPS8L3 TRIM36 EDN3 SYNDIG1 LILRA5 FCN1 SMYD1 CALHM6 PSMB9 BPNT1 DNAH14 CFD SLC13A2 PPP2R2C C12orf42 CALML3 NPR1 HEPACAM SVOPL ZBP1 PGR SNRPD1 RUNX2 AKR1D1 SLCO1B3-SLCO1B7 LIMD2 CLEC17A CA4 SRMS ESRRB CIDEA C3AR1 CT83 NAALAD2 EPN3 SPATA46 ICOS PLCZ1 PLAC8 B2M MS4A7 MPV17L AMER1 MNX1 CXCL11 VPREB3 TP63 TREM2 CCT4 ADAMTS14 CLEC11A BLK WDFY4 PMEPA1 MSH2 UNC5B C1QA TRMT9B KCNK15 ROPN1 OASL HS3ST2 HOXB2 ATP1A2 MMP13 PHGDH LY96 FHL5 GAPT PUS7 INHBA LAMC3 TMEM86A FCGR3B TAL1 PLIN4 ACSM1 PLA2G2A TNFRSF13B DHRS2 HS6ST3 CTNNA2 ADAMDEC1 SLC2A4 TJP3 CSRNP3 CORIN CD300A PGA4 MSR1 COL11A1 AMIGO2 LEP PLIN1 SLC4A8 LY9 FCRLA TNMD BRINP1 ADRA1A S1PR4 ADAMTS8 RAB37 TFAP4 CLGN EPSTI1 SGCG TIMP1 GBP1 CD8A EBF2 MYOM1 C1orf162 CMYA5 STAP1 OTX1 SULT1B1 LRRC18 AACS ITGA11 FPR1 EPRS1 CPVL FCGR2A CLDN19 COL8A1 NR2C2AP HVCN1 TMEM183A RND1 SF3B6 ABCC11 LY86 TMEM62 CCN4 KCNJ15 IL21R CTSL DOP1B MEX3A HEATR1 CTSZ ST6GAL2 ASPN MFAP2 PLIN2 COL12A1 TIMP4 OR5P3 PRF1 CCDC78 CTSS MMP11 PTHLH P2RX5 SNX10 TCEAL5 TFB2M GOLM1 DQX1 RAB19 ADIPOQ CRAT MVK UGT2B11 LILRA4 IFNG MXRA5 NPL SLC26A3 GPR39 DCD CCR6 NKX3-1 ACACB TESC ACAP1 TRARG1 SULT1C3 TSPAN8 ESM1 TLR8 SLC1A7 IRAG2 PLD4 DCX CD7 OVCH2 PTPRO MAP3K21 SERHL2 IGFLR1 TMEM45B AK5 SOX17 FCMR CUX2 AMD1 RBP4 LYZ EDIL3 KIAA0408 SIT1 CENPF GALNT7 ADGRD2 FLVCR1 MPP1 FAM110D CD300C TMEM178A CD68 HPGD IDO1 REEP6 DNAJC22 LBX2 PLPP4 TSHZ2 ATP8A2 COL5A2 SLC7A3 TTC24 CLEC3B PXMP4 IL32 AQP9 COL1A1 CCR5 PRODH FCER2 HOXB5 MIA3 WFDC6 GPC6 NCF2 IL4I1 PRELID3B NIBAN3 COL1A2 GNLY ENTREP1 ZC3H12D CD300LG FUCA1 KLHDC9 MPHOSPH6 AIM2 LRRC15 MYO10 ALOX15B BCAS1 CCR2 LVRN ALCAM FTL LIN9 IGFL2 POTEJ PRX SLC50A1 FCRL3 PCK1 TMSB4X ANKRD22 ACVR1C FASLG EEF1A2 CD14 LGMN PAX7 SLC44A4 P2RY8 FAM177B MAB21L1 SLC2A10 GBP5 HPSE2 RBM34 DCAF13 GGT1 PSMB10 GALNT5 HPD CEACAM21 COL5A1 LILRB4 ART3 FNDC1 MMP14 HSPB7 AOC3 BTLA SUGCT SNRPE GLIS2 SPINK8 MLXIPL AGR2 CCRL2 CEACAM5

Column: mmc1.xlsx-GE_TNBC_vs_NT-fold2_0_adjp0_05-Table_S1_Differentially_expressed_gene_in_200_TNBC_compared_to_50_normal_based_on_RNASEQ_data_analysis
Caption: upregulated and 2,797 downregulated genes that were differentially expressed between TNBC and normal tissue (**Table S1**)  Table S1. Differentially expressed genes in 200 TNBC compared to 50 normal tissues based on RNA-seq data analysis
Genes (2291): PJVK ERBB4 FBLN2 ADGRD1 ALDH4A1 COL25A1 APOC2 GRAMD1C ACVR1C KY FRS2 ULK4 LAYN MEX3A CCM2L CGNL1 EXD3 ACSS2 FAM13B PHLDB2 BMPER TPSB2 ATP10D GGTA1 CX3CL1 PCOLCE BUB1 COL10A1 SYN2 ACCS ADIPOQ APOBEC3B RHOBTB3 ZBTB16 RGS11 CST1 SLC16A3 KCNIP2 SETBP1 SLC7A8 ARRB1 DPP4 TDRD10 IDH2 FCGR3A TCN1 ARMCX2 SVIL SYNM ZBTB21 CCSER1 SKA3 GNG12 KPNA2 TMEM220 USP53 H2BC11 MYCT1 HABP4 ENAM MTARC2 N4BP2L1 FGFR2 H3C15 CRYBG3 UBD CLEC14A CT83 ERG GLUD1 SPAG16 EDN2 ADAMTS1 NLGN2 PTGS2 CAVIN1 PPP1R1A SMAD9 HADH SLC10A6 RPL34 THNSL2 PHGR1 RUNDC3B NBEA MAGI1 H3C14 LUZP2 HTATIP2 NPHP3 CCNH ZEB2 FAM149A RUSC2 ALDH1A3 TLE4 QRFP CPQ ABCA10 SCN4B PAQR4 FOXP2 ALDH2 NUMA1 PGM5 MYO5C KIF18B VIPR2 HYDIN ZHX3 IRAK3 CCDC69 FAM43A SCGB2A2 MAPT AKR1C3 FXYD6 TACC1 FZD7 DCDC2 SMARCA1 H2BC4 LMO2 HSPB7 JPH2 PTTG1 CDC14B SPRED2 SMN2 LAMB1 RGPD5 LGR6 SMAD4 PDE5A GNAL PAN2 MCC ABCA9 LYZ PPP2R1B RABEP1 FILIP1L MT1E C1QTNF7 CKMT2 ZNF106 EFCAB13 HOXA6 BDKRB2 ATF7 PLK4 LDLR MCF2L EID1 PCDH19 ANKRD65 STK32A DES FBLN5 C1S NOVA1 NMNAT3 GLS2 TMEM100 NEK11 SLC1A7 NCOA1 CD209 HLA-DQB1 SCNN1A LRRC49 POLR2J2 LPL ELOVL7 SRPX2 ALDH3A2 TTN H2AZ1 AQP1 PDGFRA FLCN NPIPA9 ADAM33 MICA NFIC CCDC136 FHL2 TLDC2 FBXW4 ECRG4 KIF12 CXCL2 ADRA2A C1orf115 DHCR7 CES1 CCND2 C7 NID1 MGP PNRC1 ADH7 HEPACAM2 PRRG3 ISM1 KRT17 ARHGAP6 CXCL13 EIF4EBP1 CENATAC CYGB THSD4 OSR1 ZNF676 ESR1 COL4A6 EPHA2 PLXNB1 PNPLA7 MAOB SELENOP LYPD6 ESM1 KNL1 MMP16 CLDN11 ADCY9 CXCL10 NOTCH4 SLC27A6 SHF FGD5 OLFML2A SPTAN1 HOXB3 FPR3 CSRNP1 FRZB WNT4 WDTC1 NME5 DNAJC12 SNAI2 ABLIM1 CYTH3 FOXI1 NAALAD2 RUFY2 CFI ZC3H6 SH2D3C NTRK2 RGMA GABRE A2M MYADM SOBP SLCO4A1 PTPN13 PLN ATP13A4 AMIGO2 DEPDC1 KRT15 SORBS2 VGLL3 TAT FHL5 ARHGAP19 ARHGEF40 DTL PTGFR ANKRD18A FERMT2 ETS2 CHIC1 FYB2 GLI2 PAK3 POU6F1 CCDC148 ROBO3 FOS IRX1 CMBL LETM2 NISCH SQLE GRID1 MITF ANKRA2 THSD7B GGT7 E2F1 JAM3 PITX1 DHRS12 EMP1 CRTC3 GAS7 DMGDH LPAR1 TAL1 RBMS3 TGFB3 GPD1L SBF2 SPTBN1 RDH5 DHRS3 MARK1 PCDHGB7 OLFML3 HPGDS FSIP2 SERPINF1 DMTN ADRB2 GLT8D2 SACK1A EN1 CSNK1G3 FLRT2 RGS1 GHR HIF3A FAM193B LMNA CAPN6 TPCN1 LRRFIP1 ABCC9 KLHL29 CITED1 KANK2 TMEM37 PPP1R3C RELN TMEM178A BLM LPAR6 LAMB2 MYB MMP2 TTK AURKB SLC40A1 MAPK8IP1 RASL11A AOC3 BIRC5 SPRY1 RPS6KA6 PTH1R SLC48A1 ZNF846 NFIX C3orf18 SEMA6A FABP4 TCEAL1 ZFP36L2 FREM1 TSPAN4 PDE2A DPYSL2 AMOTL1 ZNF483 NCOR1 LRP1B DEFB109B CENPA MME COL7A1 MOCS1 CDC25C SCGB2A1 BLID PPP1R1B GNAI1 COL16A1 TNS2 NIBAN1 NPIPA1 KALRN TUBB2B SORBS3 PURA SLCO3A1 FILIP1 ZDHHC11 SNRK TMEM47 CPS1 SEMA3B MYH11 IL33R ARHGEF25 RAD51AP1 MYOF RBM24 ALDH1A2 KLHL13 ARHGAP5 PER1 SAMD5 SCUBE2 MRTFA TREH FOXO1 GOLGA8B KIF23 TPO ADGRA2 CYP17A1 CPXM1 MAP3K6 ZNF177 PPP1R15A TFPI H1-5 OSCP1 PLIN4 TMEM255A CBX2 CSRNP3 ACTG2 DLGAP5 SNX9 PLXNA4 C2CD2 EPB41L4A SLIT3 AXIN2 CDC42EP2 CNN1 TCEAL2 RAPH1 PRKD1 ITM2B SARM1 CAPN3 PDZD2 LSP1 ZNF91 SIK3 CD248 STAT1 SGCD TMEM132C EPN2 ACP5 GLYAT CLK4 ADAM8 ACVR2A TDRD3 COL6A2 KLK5 AZGP1 TRIM9 COL11A1 AKR1C2 WIF1 SLC12A4 NR2F1 CTSG JADE1 MTMR7 ABCD4 SH3GLB2 SIDT2 TMEM212 CLSPN EFEMP1 TESC PTPRS SMARCC2 TBX18 WWC2 SGCB LRRC70 C11orf96 TLN2 RACGAP1 H1-3 IL33 MRAS MROH9 WASF3 OVCH2 L3MBTL1 PCDH9 EGF NOS1AP P3H2 PKP2 PTGER3 MYO9A BEND5 MFGE8 GGT5 ICA1L ATN1 SPOCK1 GSTM4 BHMT2 IL11RA HBB BORCS7 NTRK3 FOXA1 CTDSP1 EVA1C RIPOR3 PROCR TTC23 CCDC74A AR SYCP3 RBBP8 TF PROS1 NCKIPSD LNX1 ARRDC3 CBLB SEMA3D PCBP2 C1orf21 SYBU METTL24 PDLIM3 STON2 BCL6 PIP5K1B TBX3 KCNAB1 SCN3A BBIP1 ARHGEF17 CAPS2 BEGAIN CCDC171 CDON ITGB6 MPP7 GRK5 SLIT2 HSPA12A CDKN2A ABHD14B KLF8 EPAS1 EPHX2 RAMP2 LHFPL6 SLC10A1 ANO6 NEDD4 TCEAL5 CEP55 PNPLA2 NCAPG ADCY4 CLDN5 TMOD1 TSPYL2 SAMD4A LONRF2 CTNND2 TINAGL1 KANK3 CA12 PLAT AURKA MTUS1 KLF5 PPP3CB CNTNAP3 GRIA3 SBSPON MSRB3 HCAR1 PLSCR4 KCTD3 DTX3 SERPINA5 PXN ACADS AMPH ZDHHC2 MAOA AP4S1 BCL2 GZMB COL4A5 MUC6 RGCC CAPN11 ARMCX1 H2BC26 AHNAK LRP5 FMOD ADCY1 RGL1 GPR17 CLXN WDR17 LVRN IGIP RUFY3 PARD3B MYRIP FN1 DCHS1 BACE1 TSHZ1 SNTB2 SVEP1 MYLK CFAP69 TFF3 PRDX1 ITGA6 HOXD3 CIRBP H1-1 CDKN3 SLC52A2 CDH5 WLS OGFRL1 MAN1C1 KITLG NPFF MTARC1 TNS1 EDN3 ARHGEF15 LGR4 KIAA0408 KIF13B SNX21 GPRC5B KIF26B NIPSNAP3B MT1A ABCG2 FOXP1 GCOM1 PLAU PLEKHH2 DAB2IP DLC1 CALHM2 NEURL1B HOXA5 ZDHHC1 AKAP19 BMPR1A PLK2 PRRX1 MASP1 PHLDB1 PCSK7 ITGA8 CACNB4 NR3C1 CALCOCO2 APBB1 PRDM5 GYG2 TMEM150C SHISA6 PCDHB14 TNS4 KRT16 BIN1 FSTL1 ALDOC SLC5A9 PDK2 EBF4 COL6A1 IDO1 LTF TDRP MYOC CDCA2 CFAP43 TUBG2 RCAN1 PCCA RPS6KA2 HGF MEIS1 NRXN2 DOCK9 SH3BGRL2 FRY ABCA6 LTBP2 MMP9 IGF2 FOXN3 NCAM1 ROBO4 EHD2 TMT1A ABRACL SCN9A UBAP1L ZBTB20 MMP23B RGS22 GSTM5 COLGALT2 MAB21L1 INHBA ATXN3 KCNJ8 EHBP1 FAM110B NAP1L2 USP11 LGALS12 IRX2 NFATC4 LDLRAD2 DMKN IFT88 ANO1 NAB1 MTERF2 GABBR1 F13A1 HBA2 ADAMTS3 HRNR DEPTOR MEOX2 CCDC8 SOCS2 HDC ATG2B JPT1 DNAAF9 TMEM273 ADH4 PALMD GSTM1 PLPP4 ABCB5 LEAP2 IGSF10 EFEMP2 RGS6 SLC22A23 SDC1 PRNP PCDHGA2 TSHZ3 IGFBP2 FRMD4B SASH1 S100A9 ARHGAP26 CRYAB SLC38A11 STAT5B CADPS2 CNRIP1 ATOSA SNCG PYGL DMXL1 ITSN1 PALM2AKAP2 FBXL3 PALLD KLF15 PLLP CITED2 PPARG ARB2A RBP7 SLC25A27 C1orf226 CNTN1 ITGA9 SMAD3 IHO1 PDE1A RASL10A BICRAL ARAP3 DELE1 PCYOX1 PRICKLE2 CDC42EP5 HPSE2 DLG5 MEOX1 PTPN14 FBN1 RECQL4 H2AC13 LIPE GAS2L3 PMP22 MYOM2 NUF2 SNORC RGPD6 DIPK2B MAGI2 WDR86 ZSCAN23 SEMA3A AFAP1L2 PIGL GULP1 RFX2 SMG6 MAFF OXTR ZWINT NECAB1 MT1M H2AC21 FCGRT SPATA46 CD302 TPPP CAV1 NEK9 C19orf33 CPXM2 CRIM1 TRIM8 GAPDH TUB MAML2 OR2A7 TIPARP PELI2 ZNF280D DCN GPAM SOX5 MLXIPL TRAK1 CDH23 PHF10 TCP11L2 BIN3 IGFBP4 SMYD1 CEBPD AFAP1L1 BOC DUSP6 CALCOCO1 ATP7B CAB39L PBX1 CCDC170 FLT4 SLC7A2 NDC80 HAS3 PKP4 YBX3 IQGAP3 SYT15 CA3 ITIH5 CD80 ING5 ANKAR KLF2 ANGPT1 IRS2 PPL BMX TPM2 NCOR2 ABLIM3 ATOH8 CCN4 PHF1 KCNT2 GAREM1 CYBRD1 SACK1D LARP6 TDO2 BMP5 TMEM8B TBC1D19 AADACL2 PLVAP GNG2 ISLR MELK EDNRB DYNC2LI1 GRK3 SORBS1 AFF1 GPSM1 BRAF ADAMTS5 H4C11 ALDH1A1 MBNL2 STIL IGFBP5 IRS1 CPZ LRP4 FBXL7 CRACR2B TOM1L2 HMGCLL1 PIP RGS5 LAMA2 ZFHX4 CFL2 RNF180 GRIA4 ROR1 ARHGEF6 KIF15 S100A7 PTHLH SFRP2 LEP CYYR1 DLK1 COBLL1 ADGRL3 VSIR FAM107A PLA2G6 PDE7B GPD1 ZFPM2 LMOD1 STC1 ESAM MASP2 IL3RA PCOLCE2 HORMAD1 H3C4 CSF1 BAZ2B RARRES2 HMGA1 INPP1 SULT1A4 DPY19L2 DZIP1L KIF14 JADE2 KL ZC2HC1A MPDZ SLAMF8 CDC14A ZCCHC24 CST3 DSEL SPATA18 NDST2 SYNPO2 CTLA4 EGFL7 CMC2 GASK1B CCDC167 TGFBR3 C4B KCNMB1 CAMK2B NEK10 MCM2 PLEKHA5 STMN1 DNAAF11 LAMB3 TAP1 OBSCN DCUN1D3 DYNC1I1 KRT5 SLC1A1 MAP1A SOX17 THBD CKB APOLD1 DYNLRB2 NRXN1 TACC3 PLTP ZNF385D LGI4 PIGR FAT3 SNED1 ARL15 RASSF8 CC2D2A FGF7 PREX2 OBSL1 AK5 CENPW TRMT9B RADIL UBE2S PTEN NCALD KLF4 CCNE2 RND3 TRPC6 IP6K2 NMNAT2 ABCC8 TFF1 CYP4F22 PCK1 APOD KLHL2 ST6GALNAC6 H2AC7 RHOBTB2 ZDHHC17 NTN4 CAT RASA1 CKS2 SMOC2 PLCH2 TTC21A IFI6 SUN1 ADH1A LRCH1 SPON2 RBM5 MCM4 NDST1 ETFDH CPEB2 TNXB NPHP1 NRG1 CLEC3B NICN1 STEAP4 EGR1 DOCK1 F10 CDCA8 KLC1 CHD9 CALHM6 TEAD1 CEACAM1 HIP1 ZDHHC11B BLCAP GNB5 ZNF214 RNPC3 PRSS48 EGFR MYL9 COL6A6 HYI RRM2 FBXO2 ZNF703 C16orf89 GJB2 CNTNAP3B BCAM WFDC2 NOSTRIN CHRDL1 ERRFI1 SLC22A4 CA8 FAM110D BTBD19 GFRA2 NNAT PTPRT SULF1 CDK1 ARHGAP42 ITGA3 RERE EZH1 PPP1R12B UST ANGPTL4 PPFIBP1 TAC1 ACADL RAPGEF3 AQP7 FAM86B1 F8 COL21A1 GABARAPL1 PDLIM1 MYH10 EIF4EBP2 MKI67 CFD CCDC3 FNDC4 BCO2 MLPH NR3C2 ARHGAP24 DMD RUNX1T1 PIK3C2G SHQ1 CCNB1 C5orf46 MAF COX7A1 PRKCE PI16 EGFL8 GPHN RGPD8 AADAC MYO1C ACKR1 FAM47E ASPNAT HMGCS2 OSBPL1A NR4A2 HOXD9 CFAP54 CXCL11 ZMAT1 ACOX2 JHY BBOF1 SKI SAMSN1 IL6ST C3 CYP4V2 ETV5 PTPRG LAMC2 GNG11 ENPEP SLC13A4 NPR2 DNALI1 STX12 CDCA7 TIE1 PDLIM4 GLI3 CCL21 E2F8 NFAT5 LYRM9 SYTL4 ZNF83 F3 NRN1 ECI2 MYLIP HJURP ADAMTSL4 CXCL12 H2BC12 TRIM29 MEIS2 OR2A1 PAPPA2 TMPRSS2 TCTN1 PI15 SNCA FOSB GFPT2 PAMR1 RAB3IL1 TROAP UNC5C FAM162B KRT14 NPY2R MMP11 NECTIN3 EML1 ABCA8 RARA NFIA IGFBP3 MAPKBP1 ZYX DDR2 PCDHGC3 PDE11A SNRPN SEMA5A TPPP3 EVC2 MCAM LTBP3 PLEKHS1 RHOB CYP21A2 ACACB DRC8 GPRASP1 BMERB1 TCF4 CALML3 EXOC6B MEIS3 RFX8 KANK1 MIDEAS NES DNAJC18 GFRA1 YPEL4 AKAP6 SMTN NAALADL1 ZNF391 ABCB1 PCLAF CDC25A H2AX CDK17 AMPD1 TSC22D1 ZSCAN18 SOS2 ZNF436 LENG8 CEP126 H3C13 KIFC1 CENPF PDGFRL SLC7A5 HOXD8 H3C12 IL6 CEP68 AKT3 HLF CACNA1C CPE MYO1H SOD3 SCN7A MEDAG CLIC5 KCTD12 ARL13B STAB1 PKHD1L1 PID1 WDFY2 HECTD2 IL4I1 UCHL1 CACNB2 PLA2R1 KIT LONRF1 FGF14 TTC6 CALCRL SEC61G AVPR1A SGSM2 TGFBR2 HMBOX1 PRAME SOX13 CCDC152 SLC13A2 TYMP AREG ACKR3 FEN1 GTF2IRD2 PLCD3 ZNF208 GTF2IRD2B DDX39A CREB5 PCSK5 BUB1B TUBA1C P4HTM EYA2 CIDEA MET SLC22A17 CTDSPL SENP7 KIF4A CLEC7A ANKRD30B S100P GALNT15 RBP4 SH3BP5 TJP1 TTC12 ECM2 INTU CSAD FAM13A DNM1 FANCI ST6GALNAC2 KIF13A APOC1 LILRB5 NAV2 TBC1D9 KIF11 ANLN CRTAP ZNF219 ALPL TRIO PLK3 CD38 S1PR1 SEPTIN10 CENPE TMEM200B HSPA12B DNASE1L3 LTB RAI2 PARVA ARL4A SLCO2A1 FHL1 ADHFE1 ADGRL4 GKAP1 CDKN2C MMP19 TMEM91 MAP7D3 NAALADL2 ASF1B CTSF TNNI3K MALRD1 FMO2 PDE9A NFATC2 ENPP2 HOMER2 ICAM2 PPP1R12A PDZK1 GEM STAB2 TM4SF18 SHROOM4 USP44 IRAG1 ARHGAP29 OR2I1 PPP1R14B ZBTB47 HSPB2 CMYA5 PHF21B DYNC2H1 PLIN5 EFHD1 TTLL3 RHOU ARHGAP10 CPB1 ATF3 LDB2 TWIST1 SLC28A3 LRP8 PTPRM ARHGEF38 GPX3 SLC22A3 HYCC1 SPDEF SEMA6D PBK ZNF660 LTBP4 EBF1 NOP53 JUN BEND7 ELN TIMP3 SLC16A7 EDN1 CXCL8 PXDC1 NPY1R GPC3 PYROXD2 ORM1 ZNF662 H2AC11 ANK2 ARMCX4 CYSTM1 DKK3 BICC1 REV3L ZNF334 MSANTD2 ITGA2 CRISPLD1 RBFOX2 CARD10 CACNA2D1 CLMN CHPT1 ABTB1 STARD13 AKR1C1 BBOX1 STXBP1 TK2 ACER2 ADCY6 ACADSB MRGPRF CXCL14 SCARA5 TNMD SCRN2 KLHDC1 MMP13 JUND HMCN1 IL20RA SFRP1 LMNB1 AMOTL2 EFCAB6 SLC4A7 CDKN1C SLMAP CDO1 RERG EPB41L1 CBX7 LAMA4 HDAC7 ARMH4 PTPN21 SPATA6 FLT1 TSTD2 APCDD1 ADRA1A MAN1A1 HIC1 OLFML1 APH1B LHX6 ENPP1 ZDBF2 SRPX H2BC13 SPEF2 LRIG1 ACSM6 GARNL3 SLC19A3 TRIP13 MYOM1 FBLN1 ZNF516 SNCAIP PLEKHA4 KMT2A DAB2 TOP2A LAMA3 CDCA5 HIPK3 MT1X ANPEP RMDN2 DENND2A FGF2 CDC45 TAMALIN PRKG1 PKDCC PTN H2BC5 DRC11 FAM184B RETREG1 CKAP2 TCF7L2 DCLK1 RAMP3 SPP1 AP2A2 TLL1 NR4A3 TIMP2 CDADC1 EPS8 ANKRD53 LDHD PRELP CLDN8 TPSAB1 TTC8 PDGFA KATNAL1 FGFR1 TENT5A MAD2L1 FAT4 LRP1 WDFY3 VSIG2 INMT DAAM2 ELAPOR1 IGF1 STC2 RIC3 ARHGEF5 ZEB1 ZNF704 ARHGAP11A RECK EGR2 IFI30 SLC7A14 ELOVL5 CYB5D2 OASL RAPGEF2 PTGES ADGRD2 KIF2C AGR2 LIN7A DCX RNASE4 PLXDC1 BCL2A1 MAB21L3 UBE2T FEZ1 FNDC1 SPARCL1 VCL FZD4 TCIM NDNF C1R H2AC25 VIPR1 DNAI4 ADCY5 SLC26A5 ZNF395 RALGAPA2 SEC14L2 RPGR TNNT3 TP53AIP1 ECE2 CTNNAL1 SLC39A6 MATN2 VWF ASTN1 CYP4F12 INHBB RASIP1 RNLS GALNT16 CRMP1 VIM DPYSL3 CDH6 GSC ZBTB46 CRY2 SCGB1D2 SYNPO EDA2R TGFB1I1 EPB41L2 PCM1 GREB1 TRNP1 EIF4B PHYKPL TCEAL7 EZH2 NCAPH SELP RNF150 AOX1 CTSS SLC4A5 H2BC18 CD34 IDS PPT2 S100A11 CALML5 CFH GOLGA8A MAP3K12 CIDEC CAMK2N1 RFTN2 CDC6 TEK FAM3B GATA3 HOXA3 ALB PDE3A PKD2 LATS2 ARHGEF28 CAPN8 EIF4E3 OGN ART3 CX3CR1 BCAR3 ASPM EEF2K MXRA7 JAM2 HAND2 PSAT1 ADAMTSL1 LAPTM5 ZNF10 GRAMD2B COL14A1 DNMBP POLK KLF9 APBA1 TTC21B PER2 PLAGL1 FAM184A UACA EVC KLHL3 MPPED2 SERP2 MAST4 TSPAN7 ZFYVE9 PKD1L2 LIMS2 SSBP2 ITGB5 GRIA1 H6PD MND1 AMT TMEM98 MRTFB MLH3 PAPLN FMO3 GAS1 ME3 MYBPC1 TTC28 OR5P2 PENK HMMR ISG15 PLCB1 KCNC2 WSB1 BTNL9 CILP S100B NGFR SAA1 PFKFB1 TRO RRAD COL15A1 MAP1B FBLN7 CCN2 PLAC9 BMP4 ANKRD36C EBF2 COLEC12 PLPP1 HEG1 ITM2A CASQ2 CTHRC1 ECHDC2 ZNF366 ESYT1 SEMA3C EMCN VEGFD CNTFR ADIRF CCN1 PDE8B LYVE1 NEDD9 NPR1 ACSF2 FADS2 PDZRN3 SERPING1 BBS9 NRG2 TP53BP1 INPP5J ZBTB4 LRRN4CL FADS3 TMEM237 TCF7 CADM3 ARID5B FMO1 STAC2 SLC25A25 ANTXR2 ZFP36 PTPRQ MAP3K20 DAPK2 MMRN1 ACSS3 CTTNBP2 NYNRIN MRC2 ABI2 NDRG2 GSTM2 TMEM144 PJA2 H2BC15 ITGA1 BNC2 BBS1 COL17A1 SOX10 RBMS2 MMP1 PLK1 NAV3 LRRN3 PROX1 ECE1 NLGN1 GIMAP8 MXI1 WNT11 PTGIS RNASE1 HMGB3 HMCN2 APPL2 PTGDS SLC27A1 MTRFR CXCL9 PLAAT5 TAGLN EPB41L5 MOB3B MYBL2 THSD1 TMEM232 LRRC32 PRKN CCNA2 CLEC1A CLPSL1 PER3 SPRY4 ADGRF5 FAM13C NHSL2 FTO SELENBP1 CCDC141 SERINC1 KLF7 EXO1 SNTG2 BTG2 CCN5 KIRREL1 PCLO AGR3 XPC CPA3 CBS MTURN GBP5 PCDH1 UTRN CCDC158 DUSP4 SAV1 TEF FGF10 FAT2 TENM2 TPM1 SPAG5 SPRY2 SRRM2 ZNF502 BARX2 RTL5 GPRASP2 LRP2 AIFM2 ETV1 MEST IL17B G0S2 ARHGEF37 SHE LEPR PDZD4 ECSCR TRIM59 IGF1R PRKAR2B ADAMDEC1 SGK2 PHYHIP TPBG HSPB6 MMRN2 MOK FER HOXD4 CAMK1 AMY2B MCTP1 UBE2C LAMC1 AKAP12 CCL28 RTL1 CD36 ZFYVE21 TK1 OSR2 SHROOM3 SEMA3G KLB MFAP5 TNFSF12 PHOSPHO2 PGAP1 EDARADD THRA MPP2 MYL7 AMOT CACNA1D HEPACAM C6 OAF HTRA1 ARHGEF10 RASA4 FOXO3 FGF1 PLD1 HYAL1 PLP1 SALL2 OR5P3 GPR146 CCNG1 GGH C14orf132 ITGA5 PGR SGSM1 DIXDC1 SDC2 STEAP2 MCM10 ADGRV1 PCNA SULT1C4 PIK3R1 CDC42BPB SCGB3A1 EDA NBPF1 CLMP PLAAT3 PRELID2 ANKRD30A SGCE JCHAIN DEPP1 CYP4B1 FAM161B FABP7 ANGPT4 NR2F2 FOXO4 SYTL2 NFASC ATP1A2 HBA1 MFAP2 DPT LIMCH1 ABL1 PALM FAM131A DTX1 MXRA8 SAMD8 SDK1 RERGL SLC16A12 APBB2 SLC19A2 IQCN GRIK3 PDGFRB LIFR ZNF135 RANBP3L FGD4 ANXA1 SH3RF2 IL17RD CLSTN2 KIZ SIK2 SF1 ADGRL2 AGTR1 SESN3 ATL1 MAMDC2 MED13L PAPPA TMEM26 ITGA7 KIF16B SMAD5 EEPD1 NR5A2 HSPG2 CYP4X1 TMEM88 PRDM8 RAB27B SHANK3 CFAP70 TFAP2B EBF3 C14orf180 TP63 TWIST2 SPATA24 ADAMTS12 BBS7 ADAMTS9 GIPC2 CNR1 FHOD3 GPM6B VAMP2 GRPR ITGA10 DLG2 LCAT CAVIN2 TPX2 TLE2 CDRT4 KCTD14 ZNF727 THRB RBPMS RSPO3 BDH2 FCGR1A HLA-DQA2 RPS6KA5 EGFLAM LYPD6B FAXDC2 MMD GJC3 PHLDA1 CHL1 DLG4 PARM1 PCDH18 CCDC85A AFF3 CEP112 AFF4 RHOJ GSTO2 HSD17B11 SPATA7 MSRA MICU3 RGMB PDGFD CCNE1 PYCR1 STARD9 ALS2CL ANGPTL1 TACR1 TIMP4 CLIP4 SUCNR1 ALDH6A1 CHRD MPHOSPH8 SSPN VAMP3 AASS ITPR1 DRC3 ABI3BP ADH1B CHST3 NEK2 ARL10 SRSF5 SLK FIBIN CACHD1 NCAM2 CCDC124 LIMA1 IFT46 DAAM1 PLCZ1 LRRC15 EOGT ELAPOR2 SOSTDC1 PPP1R14A PON3 SAA2 CCDC80 RASSF6 AXL SLC24A1 SLC12A2 CFAP36 NDN DNAH5 CLPS SC5D ATP8B2 STAT5A KCNB1 FLNC CARF LRFN5 GSTM3 MFAP4 SPART NEDD4L RNASEH2A VIT EPHA4 CFAP91 ZNF521 FRMD6 SYNE1 SH3D19 CD52 TMTC1 ADAMTS8 RORA APLF TBX2 ZBTB44 EGR3 YAP1 RYR3 RASL12 FAM180A TRHDE BRINP1 ANXA3 ZNF385B PLEKHG5 SFRP4 LRRC17 ANGPTL2 SRGAP1 SESN1 PLPP3 PHLDA3 WDR19 TBX15 AHR TRPC1 DIAPH3 ANKS1B OLFM1 MEGF11 THRSP CREBBP APOL3 ANO2 SHISA2 MYEOV ALDH1L1 PRDM11 SERPINI1 ALX4 PKMYT1 TMEM132A GYPC INPP4B ZNF423 PFKFB3 CTSO MAPK10 HSPB8 CDHR3 GSDMC ABCA5 ID4 ADD1 CORO2B VSTM4 CNTN4 ARHGAP40 ENTREP1 CXCR4 RAPGEF4 ST8SIA6 PLIN1 S100A8 CAV2 ARHGAP20 PODN LONRF3 CMA1 PPEF2 ADD3 KDR PDK4 GPRC5C TPRG1 CREBRF KIF20A CA4 MGLL TCTN2 KIAA1217 STK32B NSG1 TNN KIAA0232 SNX33 CLU ZNF608 FAM241A RBM23 CLDN19 NEGR1 LURAP1 PEAR1 CRISPLD2 ANG GSN ADCYAP1R1 CD300LG RAB30 ACTA2 VWA5A BACH2 CPLX1 MAML3 TSHZ2 OMD NPDC1 NR4A1 ID1 PDE1C CPED1 NFIB PTPRB TRIOBP DST LCA5 CCNI CELF2 NPAS3 ACVRL1 CCNB2 PHYHD1 LAMC3 DENND2B DUSP1 CSRP1 RCAN2 ADAMTS15 PEX11A GAS6 RELL1 RIMKLB PRX DNAH6 PABIR1 TRARG1 MAP1LC3C CCDC149 SCARA3 TFAP2C CYP4Z1 NUSAP1 NT5E NEXN CENPU MUCL1 RASD1 ARID5A EPSTI1 WFS1 LAMA1 SYNE3 NEO1 ADH1C CDC20 IGFBP6 RALGAPA1
